Gene lists read by software from the paper's tables and supplementary files (Rummagene). Names were converted to human gene symbols, whatever the organism studied; row order is not kept.

Genes (8): IFT88, IFT80, IFT46, IFT20, IFT52, IFT172, IFT27, IFT81
Column: jcb1760653.nxml--Complex_B
Caption: composed of at least 16 proteins organized into two complexes, complexes A and B (**Table I**)  C. reinhardtii IFT particle proteinsIFT172IFT88IFT81IFT80IFT74/72IFT57/55IFT52IFT46IFT27IFT20

Paper: PMC2064023
